Paper: PMC12673795 (part 1 of 7)
Source: Rummagene, which extracts columns of genes from supplementary tables. Genes are given as human symbols even where the study used another organism, and not in the table's order.

Column: 12967_2025_7353_MOESM1_ESM.xlsx-TABLE_S2-Unnamed_1
Genes (2075): SLC49A3 THEM6 PHACTR1 EBPL NFKBIL1 RBM47 NOS3 SLC25A28 PSMD3 ACLY COMMD7 IKZF1 FPR3 TC2N EIF5A ME3 CRYBG1 RIN2 RPF2 CPNE8 CKAP2 CAPN12 ZSCAN26 REV1 DAD1 RFTN1 KL TMUB2 ELOF1 MUC4 DCLK2 LINGO4 SFXN4 NEBL ME2 CNRIP1 FDPS ARID5A KLF2 POLR2I HNRNPH3 SLCO4C1 MOK ZNF737 RNF130 TM6SF1 CCDC62 ITLN1 FYCO1 LPIN2 DRD4 TBC1D30 TBC1D8 L3MBTL2 ZRANB3 OTULIN MYO10 STXBP4 USP14 ZFYVE26 SKIC2 SLC17A3 GZMB INO80C ADAMTS6 DPYD SP2 SKP1 CRELD1 PAFAH2 LYZ PILRB NUDT9 CMTM5 ANKDD1A PIP4K2C KYAT1 TMEM217 TRMT61B WDFY1 PRXL2A TPM1 CD101 EVA1B PCED1A NIF3L1 COX20 MAP4 CARD8 SELENOT B4GALT4 GRB2 ERLEC1 PLPPR2 HLA-DQB1 INKA1 FRMD4A PITRM1 GAL3ST4 ATXN10 MN1 SLC22A15 SLC23A3 CYP4F2 MT1E CCDC152 CLEC3B DNAJC5 PDGFB SCML4 NME8 ACP2 INTS4 RUFY3 ZNF585B DMAC2L IVNS1ABP G6PC3 YME1L1 PIGO PYGB PGGHG MAU2 ATF1 PDP1 MCC ACIN1 ABCA2 ZNF530 WDR97 ZNF586 CD209 MATN2 TOMM70 ADGRB1 PRKCE XPNPEP3 METTL26 CNPY4 ERCC5 TMED4 TATDN3 HNMT ACER3 BMPR1A OGFOD1 FKRP MIEN1 MCM9 MYH7B DAAM2 ZNF654 FARP2 BRD7 TSHZ1 R3HCC1L KDM1B RTN4IP1 HADHA CLEC10A GGPS1 TANGO6 ANKZF1 KLHL36 EEF1AKMT1 ING1 ANXA2R ZNF165 GLB1L2 RNASEH2C GABPB2 ARHGAP27 UTP4 ZNF227 DYNLT1 HMG20A MARCHF3 CTNNA1 BAIAP3 DEPTOR MAN2B1 PCNX4 ATXN3 SLC35F5 SOX12 TMEM160 BDH2 H2BC15 MACF1 DCUN1D1 COL5A1 SAMD8 MAN2C1 DENND4B TRPV5 NFXL1 ATG4B SCFD2 CALCOCO1 UTP23 SUN2 UGT2B11 FBXL18 NIT2 SENP3 CCDC134 PNPT1 PPIP5K2 TESC MRPL53 LUZP1 SHARPIN TMED2 ZNF142 KCNN4 KLHL30 SEMA3A DSTYK PPIE POLG SPACDR GNAZ STOM ZNF26 PLEK KCNG2 UTS2 PICK1 REX1BD BZW2 UBE2I TFR2 DENND2D PAQR8 PPIL3 OXTR HPD ADAT1 PRMT7 SCMH1 CSE1L SERP2 DEF6 NIPSNAP2 CPT1C APEH KLRD1 TUSC1 NDRG1 ZNF28 RRM1 CHD4 ZNF184 VILL MT1F ST3GAL6 KRT2 USP13 SPDYE2 MOGS ECRG4 H3-3A SGK1 TUT7 ERO1A ADAM8 R3HCC1 HECTD3 C4A ATP1B2 NUMA1 LYRM7 FZD3 STARD10 BEST4 SMIM30 RFPL4A ATP5MC1 ARGLU1 SLC22A23 AP1S1 PPP4R4 IGFLR1 GLB1L FAM120AOS PADI4 GRN INO80B GNPTG SASH1 NMT2 RNF185 DNAJA2 EEF1AKMT3 ERVK3-1 RUNX3 TRIM16 UAP1L1 CRYBG3 SLC4A8 C4orf33 ZNF589 ADGRA2 DAGLB TMCO6 IL12RB1 TTL CDH1 SIPA1 PNO1 BECN1 FSTL4 FZD1 SHISA5 NFKBIA SLC61A1 ZC3H8 SPATA33 ABHD14A WASF1 NCR3LG1 ELMO3 PLEKHA2 ILRUN ZDHHC6 FHL2 USP38 TMEM88 GPNMB VPS4B DDX43 ITK RTKN2 TYMS CORO7 GPR65 RHOU CSK COX11 CCDC137 LAMP3 KAT6A MAN1A1 DMXL2 HYCC1 HLA-A C1QTNF4 RAB2B STAT5A TMEM183A PPP5C MARCHF2 TIA1 CYBA DDX1 CERS5 MFN2 RFFL PIAS2 CAAP1 DPY19L1 STK39 PHF14 DAB1 HRAS ITPA KCNJ15 PSMA2 FAM110A STARD3 PPP1R21 PGF ZKSCAN7 ENGASE SLC10A7 SP1 FASTKD1 NUAK2 GPR20 CDH2 C1QA POLI GAS6 NFIB CKAP4 DSC1 IL1R2 MBD2 GIT1 AAGAB SUCLG1 TM9SF2 SPSB1 DYRK4 ELOVL1 UTP14C IQCN PLEK2 TLR5 ADARB2 GINS2 REXO2 ZC2HC1A CNR2 METTL25B NUDT5 RIPOR1 PDF WFIKKN1 VPS36 TNFSF13 TAX1BP3 GID4 TRIOBP UCP2 ABO PAQR7 PRPF40A TACC1 WRAP73 ASB14 KCNE1 PRKRIP1 ICAM5 NUP160 ARHGAP42 PSMG1 COPS3 PDK1 PDGFD ZNF132 KNTC1 GMDS ATRIP TBCK MRPL39 PRSS16 SIDT1 RAE1 TMOD1 VPS35 CD274 SUCLG2 EDARADD PLTP AEBP1 UBE2Z SRPRB GFM2 BRI3 APP CD48 SYCP2L DGAT2 LIN37 KCTD15 AANAT FAM171A1 ERV3-1 SLC22A5 NOC4L CHCHD7 STRN3 BRK1 ALPK2 GRK4 ABHD5 KCNE3 SLC35F3 LY6G5C UBALD2 MSRA BRCA1 SMIM19 CLIP2 PIGM RPAP1 NLN HELZ CLDN7 PIAS4 TEDDM1 FAM135A MARCHF8 MYLK4 CLHC1 MSH3 RPS9 FXYD2 IPO13 CLCN6 PIK3CG MMACHC NBPF3 PARD6G CEP192 AGMO CLCN7 KDM3B ETFB CENPW SNW1 FLOT1 SAYSD1 RPL9 GP5 COL18A1 YWHAZ SAP18 HEATR3 VCP JAKMIP1 HSD17B12 UPK3A FOXQ1 PHF21A LMNA MERTK CYP11A1 EOMES GLI4 HADHB NOL8 GSAP TSEN34 ATP23 BACH2 TAC4 SETD4 ZNF397 SIDT2 MLKL TTLL1 PGM2L1 EBLN2 APBB3 ABT1 FBXL13 CRAMP1 CPLANE2 PGM1 MRPL14 KRTCAP2 LNP1 ANKRD26 NEDD1 DNAJA4 CYB5R2 H2AJ KIAA0513 DDX60L BASP1 NAE1 DBI BIK ESR2 MTCH2 C5 GPR19 CCDC88B GABRR2 TNFRSF1B RRN3 RELT SMIM26 ASF1A CD34 TRIB2 STK17A GAA MAP3K7CL SLC22A4 CLCN1 TMEM254 BTRC ZNF304 S100A13 ZNF587B ENTPD4 ABCC2 COG2 PIGZ ASB1 CDIN1 AXIN1 A4GALT ISCA1 ZNF197 CMSS1 TRMO DSP UBE2L3 RASD1 GOLGA4 NUDT17 TAFA2 C10orf105 DPYSL2 NPIPA2 EFCAB12 IRAK2 SPAG7 AUTS2 SCAF8 DCAF5 SAAL1 MCCC1 MINK1 LAPTM4B SLC9A3 CNTLN UBE2O TTC27 ADHFE1 ARHGAP1 HROB ITPR1 RMI2 NIPSNAP3A PIGL SAFB2 HMGCR ARMH3 LRRC56 NUP54 CMTR2 ZGRF1 DTD2 WDR24 XRCC1 TNIP3 COG4 PPWD1 RNF43 POLR1F ZNF532 N4BP2L2 TLCD1 FERMT3 TREML2 SPDL1 DNAJB9 ZNF25 HPS5 PARD3B PGAM1 NDUFB2 HLTF RWDD2B PEX11A ZNF772 HERPUD2 AK5 PI4K2A ITGB1 CXCL5 TMED1 NEO1 OAS3 ZCCHC17 ELOVL5 PPP6R1 MYBPC3 USP6NL AIFM2 POMZP3 RAP1A SNAPIN COL11A2 NTN5 TRIM35 CACNA2D3 UBE2K AFF3 CBX6 HTRA2 ARPP19 CYP27A1 FRY SRGN ARRDC1 CDH13 TRIM3 DUS2 TBC1D12 FAM174A ZNFX1 SMAP2 SCAMP2 MAPK9 HNF1A TMA7B WWP2 MSR1 RFC2 EPHA4 ALDH5A1 GAB1 DIS3L NDUFA7 LRIG2 CARF NPAS2 ZNHIT6 PIGP RFPL2 ANKDD1B ZDHHC11B C9orf85 PML OSBPL5 TOR3A GLO1 ZNF429 IFRD2 DDX10 EXOSC6 HILPDA ABCC3 WDFY4 TBC1D2B LRRC75A PHKB THADA WHRN YIF1B BICRA PROSER2 GRWD1 PROS1 SRR C1orf174 PACS1 SPRING1 FN1 ZFYVE27 EP300 ANXA11 GALT PRPF18 RNF13 AMPD3 SFTPD NFATC3 ZNF875 DAG1 VAT1 ZIK1 PARG ITPRIPL1 EBNA1BP2 MPZL2 SRPK1 ITPKA CSGALNACT1 ZC3H3 ARL3 TP53I13 GLT8D1 CMTM7 ALG3 DIDO1 KCNH2 C5orf58 ROGDI SHMT1 INSIG2 ZMYND8 GLMP TMEM229B FMN1 CFDP1 SOX8 ULK3 BRD9 TAF13 ECD THAP5 CFAP70 CHST15 PPME1 ZSWIM5 GDI2 CEP70 DNAI2 ATP5F1E PPP4R1 TTPAL STT3B MPP7 DERL1 ASRGL1 SC5D PNRC1 LRSAM1 LSM2 GRHL1 OLIG2 TMEM127 DHRS4L2 KRT74 GYPE VCF1 CD58 LOXL2 RALBP1 RPL36 DPY19L4 FANK1 TSEN54 NTSR1 ABCD2 LSS CLDN10 IL15 RHOC CDC25A PMS1 FBXO21 HAUS4 FBXL20 PABPC4 JHY SF3A3 CTLA4 BBS2 CR2 ANKRD42 ASB8 IFNGR2 KDM4B VPS33B SF3B1 CFAP251 NAV1 BTN3A2 PSD4 MICA SNRPA SNX1 MTNAP1 TMCC1 PCDH12 PCCB PHRF1 BCL6 CLEC18A ALG12 SLITRK5 NELFE PSTPIP2 ZNF224 CAMK2N1 ORMDL1 MCOLN2 PLIN1 MST1 ZNF234 EDC4 RAMP3 KCNMA1 CORO6 DPEP2 HSD17B7 SEC14L4 DNTT NCKAP1L SPRYD4 RNH1 FPR2 NFATC1 WDR47 GMIP OTUD6B PDCD1LG2 PRKCA GCNT1 ST8SIA4 MSANTD4 NCOA7 CCDC74A MED19 TRAPPC8 TNFRSF18 SCRIB JUP DUS4L P2RX7 SOAT1 ELF1 PRSS22 STX1A WDR5B FBXO5 LTA4H ABCB9 HACD4 CRACR2B HHAT PDSS1 ENTPD5 FAAH SHLD3 ARRB2 TRMT112 CCND2 TMCC2 NME6 SLC35A5 FFAR2 APMAP CD177 H2BC5 FAM120A AKAP7 PNMA8B TGFBR2 STIM1 VSIG10 CCDC86 TVP23C SNRPB CHP1 TFCP2 CERS2 U2AF1L4 AHCTF1 IGHMBP2 TAPBP CNTRL LRWD1 SIGLEC14 LBX2 PRRC2A PRICKLE1 SKAP2 RCL1 ERICH1 PCTP TBXAS1 PABPC1 FCRL5 GNA13 HSP90AA1 CYP21A2 RNF34 MIF4GD KXD1 IL11RA ZNF91 NAXD TM4SF1 FLVCR1 EHMT2 MGME1 CCDC171 DOCK9 MYO7A ENOSF1 NARS2 DNAH2 SERPINC1 GTF3A IL6 ODF2 DPEP3 LYPD5 KLRC2 DHX58 TESPA1 SPEN CYP26B1 SHISA4 PGAM5 IFT88 DHRS7B CHORDC1 NIP7 CCDC24 RRP1B NPC1 ELAC1 OSBP2 CUL7 ECT2L VIRMA CFAP410 CNOT12 STX16 FFAR3 TEX101 SESN1 RHBDD2 ANKRD33B TSPAN3 ABCA7 ZNF425 ADD1 PPP2R3C RPL12 EPHX2 TRPV4 TTLL9 ASXL1 PIK3R1 DHDDS CCDC124 CKM IL18RAP NFE2L1 TFG ACOT2 USP36 MTARC1 TMEM273 MX1 ANTKMT RPS6KA1 GAB2 IRAK1BP1 ANGEL1 LSMEM1 ALCAM NUP205 NR2F6 MARCHF10 ALOX15B APOL2 SIGMAR1 ANAPC1 AGER DDAH2 PPHLN1 TMEM259 CENPK BIRC7 RPRM C12orf60 SH3TC1 ARHGEF35 LACTB2 C12orf43 ZNF773 BABAM1 APOBR KCNH8 C1orf50 KLHL9 PGAP6 PGBD4 USP8 TSPOAP1 ATF6B NSL1 DYNC2H1 CD81 TRDMT1 ZNF713 HBG1 CGGBP1 B3GLCT TRADD MBNL1 SLC31A2 IL2RB CNN3 ALG11 TIGD1 FBN2 FAM234A ERP27 DSTN SLC22A31 TDRD12 SLPI LY75 RNF40 BRCA2 CHN1 PLOD1 CENPS DBNDD1 SLC25A46 FAM153A NRM PARP15 SLC36A1 HMOX2 MEFV SDCBP2 BHLHE40 FCF1 TRANK1 IRAG2 PRDM11 LZTFL1 ALG8 BCL2L13 AP3M1 PDRG1 GUSB FERRY3 OLFM1 IRF3 EPS8L2 APOM SWSAP1 FAM241A SLC33A1 PRKD2 ZNF587 SPATA6L SLC12A4 ANK1 PPM1L MRPL21 DYNC1LI1 RAI1 P2RY2 DEPDC7 ADAMTS10 HCN3 C4B SLC33A2 KHDRBS3 C3orf62 SIK3 CNGA4 KCNK17 GALNT9 EIF2S2 TPD52L1 ZNF239 RYBP CD151 GIMAP7 KHDRBS2 TIPIN EFCAB5 C5orf34 GIGYF1 TUBB ZMIZ2 MPI C2 NDFIP1 FBXO31 CCNE2 UGDH RPS18 SEC23IP WNK2 UBAP2L TEX29 ZNF84 MASTL STBD1 ELAPOR2 WWOX NAPA ZNF525 ZNF605 ZMPSTE24 ZNF438 NFKBIE CCDC77 UQCC2 LANCL1 RAMP1 PLPP7 BRPF3 CTSL RRBP1 ZNF775 LGALS9C RHOQ PWP1 SON TPPP PCDH8 SEPTIN2 ARRDC2 UCKL1 PTGFR CYB5R1 KHNYN MSRB2 CLIC6 VKORC1L1 DTNB COA4 APH1B MGST2 TINCR TSPAN16 RNF182 PRELID1 CLEC16A DDX59 EML6 RAB3D SNX19 CLNS1A ADAR SMPDL3A CEBPA SEMA6C NUDT1 DEXI ZNF641 MFHAS1 STK11 ALDH1B1 RPL32 ANO9 TRPC3 GATAD1 PRR14 TEC PTK2 LMTK1 ITPR3 ERP29 ZNF792 CYP2J2 SAPCD2 VMAC ASCC3 RNASE6 POLR3H WASHC1 KIAA0586 COMTD1 ALDH2 ABHD15 FKBP15 TANC2 RNF125 TMX4 TRIM10 CYB5B BLOC1S2 CYLD CORO1B DOK4 POLR2M CD300E GIN1 NPEPPS ARFGEF2 WDR18 ZBED8 ZNF350 PEAR1 SEMG1 ADCY7 PHC2 BTN2A1 SLC45A3 MGP CD226 SHPK SURF6 B3GNT3 DNAAF9 TRAF3 RBBP9 TPSD1 GABBR1 HLA-C MAP3K5 TP53I3 EXOSC10 CCDC154 TNFRSF10A KLC4 ZMAT2 DDX56 MYO1D CDRT15 ANKRD9 KEAP1 PGAP3 PKD2 GNAS DRAM2 CTSH IFT27 TMIGD3 PPP2CB SLC35B2 EIF2D TLR3 AP1M2 IER3 COQ8B CCNL1 UQCRC1 PARK7 ERAL1 ERFE UFSP1 NIFK GCC1 UNC13B LMF1 NDUFA10 F2R PITPNA ACSF3 TREML4 PARP1 TMEM140 GSDMA AP3D1 CEP104 PCOLCE2 PAK1 DNAJA3 ARMH2 ECHDC3 TMED6 EMID1 DDX51 STXBP5 SAMD9L AKT1 PLEKHO2 CCSER2 TSPAN14 PAAF1 GPR55 LPAR5 TMX1 NMRAL1 YBEY C17orf75 FAM20A KLHL29 CNOT6 SLC5A6 CFL1 PLEKHA3 ARMC2 TMEM158 PKD2L1 LY9 ACADM BCAS1 HAL YIF1A SRD5A3 LRRN1 GTF2H1 RAB25 EMC9 POLR2E ATP7B CTBP1 PAQR9 ARFIP1 BKGD BRF1 SUN1 METRN CYP2S1 RET HEXD GLRX5 EXOSC1 SIRT1 MT2A PTPN22 LONP2 BLMH ANKRD6 SLC27A2 MTDH ZCCHC7 ZNF500 NCOR1 TIMM22 CLPTM1 PHLDA2 SERPINE1 NR4A2 UBTF CHST13 MARCHF1 ZNF33B STEAP4 PAPLN PDE6H LRRFIP2 PSMB7 OSCP1 SLC44A5 TAF1A CDC26 LIG3 CCT8 MAPK8IP1 DAPK2 NKIRAS2 ACTR1A DIAPH1 YRDC WDCP SYNPO2 EML4 CA2 MFAP3 DCAF12 RALGDS GTF2E1 NELFB ELAC2 INSL3 OPN1SW ABCA1 DDHD2 COMT ZNF623 ADGRA3 TRIM52 TCF7L1 MCM6 RABGGTB HLA-DOA PEDS1 SLC29A1 COPZ2 MAPK14 PLCB2 INPP5E PPP1R13B RABL2B FNTB NEK1 FAM177B AUP1 OGFOD3 CIITA EVI2A CD38 TPSAB1 HMGN3 UBE2R2 ZC3H18 XPO4 NCKIPSD MYOF BTAF1 ANKMY2 APEX1 PEAK1 B4GALNT3 SUOX DTX1 SNX5 ADAM15 DARS1 SLC25A37 LCA5L ZNF585A METTL1 ELOVL4 PTDSS2 PLEKHB1 FRS3 MED27 LIPC DRAM1 IER5 EEIG2 GBE1 NIPAL3 DEAF1 SNRNP27 ARPC1B CDKAL1 CNPPD1 LYPLAL1 HPCAL1 HS2ST1 SERPINB9 MTRF1L F2RL3 MARCHF5 POLR2J LRATD2 PPP6R3 IPCEF1 PPIG CYBRD1 PRTN3 STAP2 SDF4 PDCD5 BFSP1 WDR4 URGCP XRRA1 TENT4B JADE2 ALPL ATP5MC3 REV3L PDLIM1 RHOBTB1 CFAP36 RPA1 PNPLA1 UTP15 ZNF708 FBXO25 LRMDA IGFBP2 RIN1 SRBD1 TRIM24 RGCC ZNF217 TNFRSF9 ZNF721 CASP3 C17orf107 GNS NSUN4 WDR41 MFSD6 VASP CRISPLD2 MAP1B ANKLE2 LGALS8 EHHADH FBXO41 JPT1 UGCG SPDYE21 ODF2L CYTH1 RBBP8 SPRN CPT1B WDFY2 VPS50 CEP128 YIPF5 SLC7A5 TDRD9 CYREN TTC28 HRK LAMC1 MYT1L HECA PARP2 ADGRF3 NPHP3 RAD21 ACP3 IL33R ETFDH VWF CDK13 RPTOR ZNF43 UVSSA MIS18BP1 SGTB CCDC92 ZNF391 DNAJC9 EPDR1 TENM4 RAB6B HSBP1L1 RRP36 CDK12 C19orf12 OBSCN TOMM40L PAQR6 ZSCAN2 PRRT1 RAB2A AK2 KLHL7 CD33 SMIM1 MUTYH CLEC18C LILRB5 WAC MTRR TERF2 CD302 CHPF2 ANKRD40 ATP6V0B RNF167 NUDT14 POU5F1 RGS6 SFI1 ATP5MF SMIM14 OTUD3 MADD RAB6A GPR155 SEC23B AKAP10 SLC25A24 HMGN4 TCF19 TEK ARHGAP18 PKN3 TIGD2 RALB ATP5MJ LRGUK RGMB GPR68 TMEM150A TM7SF2 MARVELD1 ACD OAF NT5DC4 XPC BEND7 GIMAP2 KLC3 ASAP1 MORN4 SERPINB8 C3 PABPC1L TMEM42 TMEM167B XPNPEP1 NANP UBAP1 FBLN5 DHTKD1 ZNF284 RCBTB2 ARHGAP25 DMPK SPACA6 KLHDC3 CUL9 GPR141 ALKBH8 CPEB2 MCM4 UBL3 TAMM41 SPI1 CYCS ORAI2 TCP11L1 SLC25A1 PRKAB1 ORC5 SFXN1 ARHGAP12 B3GALNT1 KCTD6 SH3PXD2B LAT2 PHAF1 CDK5R1 KRT73 DKK3 PCYOX1 CDRT4 SPPL3 TESMIN AGRP UBE2G1 ASGR2 SERPINB10 LSM4 DHRS4 GALNT14 OSER1 PNMA8A RPS6KB2 WWC1 AKIP1 STMN1 B3GNT2 TSTD1 SELENOO RAB18 AMFR TM7SF3 KLHL42 USP22 ASXL2 ARL6IP4 RASA4 TIMMDC1 CTSB MAF1 EFHD2 MYL12A CCT6B PLAGL2 ANKRD65 SEC13 TRABD LPAR2 ZNF513 CSAD CNKSR3 ITGB3BP TMPRSS3 AOAH ADIPOR1 SPECC1 CCDC167 WNK1 MT1X CYP4B1 YES1 LAMA2 GCM1 BCAR1 GPR183 SMAD4 FIGNL1 VCPKMT ALKBH4 ITGB7 KIF26A NUP50 RILPL2 OSTM1 PDE2A ZNF223 SLC30A7 TRIM2 HLA-DQA2 CHI3L1 HOXA5 DHDH OPRL1 MPO RCAN1 RNF220 PSEN2 MAPKAPK3 SLC66A2 MAP2K4 EFCAB7 PSMD1 DHRS13 DOCK6 IRF1 TRIM8 EAF1 SMARCC1 AKAP11 TOMM5 CNN2 CNEP1R1 EFCAB14 PLAGL1 SSX2IP CCAR2 SENP6 CNKSR1 GPANK1 YJEFN3 RCSD1 MCTP1 TRIM56 KRT72 MINAR1 MALT1 LMBR1 PTP4A3 CTSF IVD TBC1D2 RNASEH2B RPS26 CYB561 NSD3 FCN1 ESM1 MPC1 NELL2 NEIL2 TRIM7 NPIPB4 DNAJC21 ZFAND3 RUNDC3A PSMG4 HAS1 DMAC1 SERPINA1 TCL1B CLN5 PSMA6 MBOAT1 EXTL2 EEPD1 PRXL2C USF1 CCDC12 BAG4 ISG20L2 GCNT4 CPT1A DNAJB13 SIRPB2 RYR2 CISD1 BTN3A1 DCP2 HDDC2 CCDC85A QRICH2 PIDD1 PTPRC INO80E PAM CD83 WFS1 FCAR CDC123 DNAH6 GRK5 MUC20 TMEM14B TAF1C HERC4 INKA2 PECR NUDT13 BNIP1 PPP4C TMEM123 TOMM34 ADM KIAA2013 SFRP2 JAML OLIG1 GTPBP8 HOXA3 CHD7 KMT5A TUBB2A KIF23 KCNB1 SHTN1 ARL15 ADAP1 MRPS33 HOXA1 CTSG ALG1L2 RGS10 HIP1 UBQLNL TMEM81 SF3B3 CDCA4 NDC80 IST1 CIMAP1B CTPS1 TMEM179B TRAM1 SPAG9 CSNK2B RWDD3 CFAP44 CDKN1C SLC2A8 C9orf152 SCGB3A1 VGLL4 NOXA1 VWCE FSCN1 NDUFA13 PER3 NR2C1 DZIP3 GPX4 YWHAG MAPK3 CCDC159 SLC38A10 BATF3 MYOM1 DLEC1 TBC1D9B S1PR1 ADM2 C4orf50 UROD ZBTB35 AVIL GIMAP1 BLVRA INTS8 IK POLM RRP8 N4BP2 ST6GALNAC4 TRARG1 GLI3 ERBB3 RAP2B PIGH CENPV ATP13A1 NNT CHAF1A HAGH TNS2 CORIN NPTX2 PHLPP2 TYK2 KDM5A MLH1 ZBTB22 USP35 CWF19L1 FMNL2 CEP120 INPP5B HES4 CTBS RAB3IL1 KCTD18 MRPS7 FAM149B1 FSD1 TCF25 TRABD2A PHLDB3 UBE4A CD14 KRT7 B4GALNT4 RPS8 JOSD2 SLC22A17 PCK2 ALDH18A1 THBS3 TSG101 TMEM223 TELO2 C1QTNF6 ELF3 SLC5A11 TMEM9 NOMO3 SAR1B C1orf198 AP3S1 PLD6 ALS2 INSC BBX LST1 ANKRD61 MYBPH ATG4C AIG1 BMPR2 RDH11 TLR2 DNAJC5B KCNJ12 USP48 ASB13 MNMIP1 MRPL19 SKA2 VSIG2 WDR55 MMP25 AGA NAA35 TTC32 NSFL1C SFRP5 PRIMPOL IFT57 GRIN3A RAD23B FCER1A ZWILCH SPINK8 HMGN1 MROH6 ACAP1 FAM43A ISG20 PXK CERK BTBD3 PARL TP53INP1 SSH2 LRRC4 EXD2 PTK7 ZNF831 TOP1MT PHLDA3 NCOA1 NBPF1 DOK6 SULT1A1 RNF5 SNRPD2 TIGIT BRD2 ABHD14B LSM7 COPA F11R GMPR2 ZKSCAN2 VAMP3 SAXO5 ZNF143 AKR1C1 HLA-DRB1 PRKCB CREBRF ANKRD36B MRPL24 PALD1 TAGLN2 GTF2E2 TYMP SLC47A1 INPP5D POGK PTPN1 ARL11 RINL STAM TXNDC12 SLC20A2 WARS1 FAM24B SUPV3L1 FMO4 LGSN CPVL EIF2A TSFM C1orf122 LRRK1 GLRX TMC6

Column: 12967_2025_7353_MOESM1_ESM.xlsx-TABLE_S2-Unnamed_13
Genes (2081): CLCN1 HAL UPK3A SLPI CYCS RCAN1 CCND2 ANKRD61 LGALS9C NDUFB2 RDH11 INPP5E FZD1 RNF130 AIFM2 NUMA1 ACADM KCNJ15 MASTL SMARCC1 TOMM5 APEH DYRK4 GALT MGME1 XPNPEP3 ANK1 ZNF132 NMT2 CLEC16A INSIG2 TDRD9 CSGALNACT1 CYP2S1 DAB1 PCNX4 PAPLN ADAR ATP1B2 IL12RB1 LOC124900275 GYPE PIAS2 SLC35F5 COMT TMEM127 TMED6 C9orf152 PDRG1 DIAPH1 ZMAT2 EDARADD CEP70 PGAM5 TMEM217 DDX60L AVIL C4A STAM WDR5B MSR1 ALKBH8 FBXL13 PACS1 ALDH18A1 TATDN3 MRPS33 CUL9 ERFE NFATC1 SIGMAR1 PSMD1 FCRL5 TM7SF2 CR2 ZNF84 FCAR CLNS1A HADHB SHISA5 KCNE1 ATG4C CARD8 SCML4 OLFM1 CNN3 RPS6KA1 RPRM SLC25A37 PHKB SON CEP120 HLTF DNAJC9 RBBP9 VSIG2 CNEP1R1 KIAA2013 BRD9 GPR183 IGFLR1 HLA-C PPME1 GRN HLA-DRB1 VPS4B COPS3 SLC9A3 HLA-DQA1 PALD1 PSEN2 PNPT1 EFCAB14 ARGLU1 HAGH MCC VCF1 TDRD12 LIPC ATP5F1E CNPPD1 AGRP CDC25A POLR2I EIF2S2 SDF4 GPR65 CCSER2 FMO4 STARD3 ACD TXNDC12 RPL12 TTPAL TPD52L1 UTP14C UGDH KIAA0513 ICAM5 CTNNA1 TOMM34 MAPKAPK3 SWSAP1 UGCG CKAP2 CYBRD1 TAMM41 GRHL1 OPRL1 PIGH CERS5 RUNDC3A CD58 IST1 ALDH5A1 INKA1 SP2 SFI1 MAP1B PARP15 F2R IKZF1 NCOR1 HMGN3 CORO1B PDCD1LG2 ISCA1 MRPS7 NPEPPS PRKAB1 SLC17A3 ARHGEF35 PLPPR2 PPP4R4 TMIGD3 NR2C1 OBSCN VPS35 CTLA4 GMDS TIGIT TNS2 ASAP1 LNP1 AOAH INKA2 FXYD2 MNMIP1 SAFB2 NAA35 PLEKHB1 PSD4 HECTD3 NUDT13 KDM3B SEMA3A UBE2G1 COG4 ALG1L2 TACC1 MIS18BP1 IL18RAP NIFK TRIM24 PNPLA1 THAP5 MARCHF3 RGMB ARFIP1 MTDH EIF5A PNMA8B KNTC1 SSX2IP SOX8 ADGRA3 TMEM140 CCDC134 KLHL30 APMAP CNPY4 EBLN2 CFAP36 TUSC1 ENGASE POMZP3 RPAP1 AP1M2 ILRUN DRD4 GTF3A GLT8D1 ATP5MF G6PC3 KHDRBS3 NANP HRK GNAS PEAR1 AGER ZNF530 CYP2J2 SUPV3L1 ADCY7 USP35 MPP7 CCAR2 ERICH1 KLHL9 KCNMA1 SLC25A24 HES4 WDCP LMNA NDRG1 PRKCE PNRC1 RPL9 KAT6A GTF2E1 MT1F NSL1 CYB5R1 NUDT5 INSC SLC29A1 BTRC CTPS1 AUTS2 CDKAL1 DLEC1 FASTKD1 DDX10 FBXO31 SUCLG1 NCOA1 MARVELD1 JAKMIP1 TCL1B PABPC1 SAXO5 MFN2 CTBS RMI2 ALKBH4 SNRPA DAGLB CSK MIF4GD LAPTM4B ZSCAN2 SLC2A8 ANKRD42 DNAAF9 NBPF1 WDFY4 MYBPH EEIG2 ITLN1 ZWILCH SEC23IP GPR155 OGFOD1 SLC33A2 ZBED8 KIF26A CCT8 ZNF239 MPO PROSER2 ECRG4 DNTT PABPC4 DTX1 NFKBIA FBXO25 TRIM7 ENTPD4 USP6NL ASB14 FBXL18 ADM EEPD1 SLC36A1 DENND4B LRSAM1 LRRC75A DOK6 TEC UBE2K RAB2A TMEM167B ERV3-1 UBAP1 SLC35B2 LRRN1 HERPUD2 TCF25 TENT4B ACSF3 DHRS4 C1orf198 H2BC5 BTN2A1 PGBD4 PLEK2 CCDC167 COQ8B PIGZ CDIN1 INO80B ARRDC2 DEF6 LRRFIP2 TSPAN3 PYGB CTSF TUT7 TMCC1 KLHL7 C1orf122 ABO ANKRD40 FPR3 PDGFB TOR3A STMN1 CNGA4 TMUB2 ALG12 EOMES ZNF25 PPP1R13B CYB5B VWCE ITK TMEM160 CDK13 ANKZF1 NIF3L1 LSS CEP128 LIG3 FAM241A IL6 PGAP6 CYP11A1 ZNF391 RNF40 EMC9 IGFBP2 ANKRD9 HMG20A ZNF304 UBE2R2 DDHD2 GUSB C1QA RNH1 COL18A1 GGPS1 B4GALNT3 HLA-DOA TRAM1 MYO7A RILPL2 RNF182 TBC1D30 DZIP3 CCDC85A P2RX7 SLC22A15 ARL11 BMPR2 CLIP2 LYPD5 PRRC2A DNAJA4 C9orf85 POLI BBS2 SLC25A1 RASD1 ME3 CDRT15 ZC3H8 ADD1 MGP CYREN SLC4A8 TELO2 ARHGAP27 MMACHC SIK3 BCAS1 RAB6A TOMM40L SFXN1 BRCA2 TTLL1 ZNF586 DDX43 GNS CNRIP1 SF3A3 ALG11 SUN2 TPSD1 BRD7 TNIP3 FSD1 UCKL1 GOLGA4 SLC7A5 POLR2J SLC22A23 CCDC62 IVD TAPBP PAQR6 NOL8 H3-3A FHL2 KHNYN HAS1 ZNF623 VPS50 ITGB3BP EXOSC6 NEO1 PPWD1 RPS8 STIM1 INTS8 NUDT17 TPPP RHOQ RRN3 BTAF1 RAP1A GATAD1 PARG CHST13 UBTF MTCH2 CEP192 EFHD2 FAM110A WASF1 ZNF429 DOCK6 TLR5 TAX1BP3 NIPSNAP2 DERL1 ISG20 MORN4 FAM149B1 LSM2 SAPCD2 GRK5 EFCAB7 ZFYVE27 CDK12 FBXO5 FPR2 LYZ SPI1 SKA2 PRXL2A ZC2HC1A ATP13A1 TUBB2A GCNT4 ACP2 HOXA3 PRKCB GPR68 KCNB1 NRM MT1X KLRC2 BLMH SULT1A1 SKIC2 UFSP1 CORO6 AKIP1 ZNF425 MAP3K5 AFF3 ROGDI KEAP1 ALDH2 ZNF438 PCYOX1 PSMD3 NPAS2 HYCC1 TSG101 TMEM179B KRT72 ME2 USP22 TSEN54 NR2F6 PGM2L1 MRPL19 ATP6V0B WFIKKN1 IL15 POLR2M FAM120AOS ATXN10 EPDR1 DCAF12 TVP23C SRGN ZSWIM5 UBL3 N4BP2L2 JPT1 MCCC1 CFAP410 AMPD3 H2AJ GPR19 RABL2B ECD GIGYF1 TNFRSF9 NLN SHPK TTL PPIE CCDC159 KCTD15 APH1B NSUN4 NDFIP1 SNRPB KRT74 PRKD2 SETD4 ACP3 CPT1C MRPL53 IL1R2 MPC1 RGCC NEBL SLC38A10 BATF3 DIS3L B3GNT2 LSM7 SLC22A5 LOC124900217 STAP2 TIA1 MARCHF1 HPCAL1 GAL3ST4 WDR55 AP3S1 ADARB2 MPZL2 TMEM81 DYNC2H1 MSANTD4 PDP1 ARPP19 NME6 SC5D TMED2 ZNF589 KIF23 RTKN2 NEK1 ESM1 PSTPIP2 ODF2L ZNF234 UROD UNC13B PDF MYH7B HPS5 MAN2C1 SLC33A1 RCSD1 SERPINA1 TBC1D8 DPY19L4 GRB2 WDR47 MT1E SLC5A6 ATRIP NIP7 PRMT7 STXBP4 HOXA1 RNF125 SFTPD KCTD18 LRWD1 SPDYE2 PAM SLC10A7 NME8 L3MBTL2 MAN2B1 SLC27A2 RHBDD2 RNF185 NPIPA2 SELENOT VKORC1L1 ARHGAP25 CLN5 ACOT2 ARL15 PHLPP2 PLEKHO2 DIDO1 CIMAP1B PRIMPOL ABCB9 MERTK CBX6 TMC6 RAB18 EVA1B GZMB OAS3 TMEM229B BAG4 C1orf174 DNAJB9 CRISPLD2 SHMT1 RPL36 RCL1 RRP8 ACIN1 KCNH2 SH3TC1 PLPP7 B3GNT3 GID4 CASP3 MRPL39 DNAJB13 CHD4 OSTM1 HHAT TIMM22 RBM47 WFS1 OGFOD3 TESPA1 SLC22A4 DNAI2 SLC5A11 POU5F1 NSFL1C STBD1 EBNA1BP2 SUCLG2 ADAMTS6 SPDL1 PGAP3 ZNF532 MCM6 HCN3 SMIM19 IFT88 MAPK9 ANKMY2 EVI2A SMIM14 LILRB5 SPECC1 BIK TSEN34 AKT1 ZNF397 VAMP3 WASHC1 WDFY1 ARHGAP18 TMEM158 CXCL5 SRPRB CMSS1 PGGHG TMCO6 GPNMB OTUD6B RYR2 PLEKHA2 THADA ANKRD6 SLC47A1 BRCA1 INO80E ST8SIA4 CDH13 CCDC171 GBE1 PAAF1 BTN3A1 ATG4B TNFRSF1B LYPLAL1 LANCL1 HNF1A TRMT112 EEF1AKMT3 WNK1 SNX19 UVSSA OTULIN LAMA2 TRAF3 C3 TEX29 CAMK2N1 SAMD9L PSMA6 PAQR7 DHTKD1 S1PR1 SMIM1 CPT1A ADAM15 SLC31A2 FKBP15 UTP23 IFT27 ZNF142 KCTD6 SYNPO2 CD226 MRPL24 COPZ2 MSH3 TSHZ1 RNASEH2C RIPOR1 EPS8L2 SFRP2 CNN2 CRELD1 RIN1 DPY19L1 ABCA2 SP1 SRPK1 FYCO1 COA4 TTLL9 SYCP2L AXIN1 PRSS22 PPHLN1 IL33R UQCRC1 REXO2 PSMB7 BCL2L13 PILRB CCDC12 SRBD1 CAAP1 WDFY2 ZNF587B TRANK1 PPP6R3 LAMC1 ZNF641 PTK2 GRK4 STK17A RPS26 KIAA0586 ABT1 SIGLEC14 CHN1 MTNAP1 RFPL4A TRAPPC8 PXK BFSP1 MBD2 YBEY ARPC1B CTSH CLPTM1 LRRK1 DMAC1 TBC1D2 WDR97 MYO1D P2RY2 GSAP GINS2 CD101 OAF UBE2L3 DCLK2 SHTN1 STOM NARS2 H2BC15 UBE4A CYP21A2 NOS3 SASH1 SLC44A5 PPP5C GNPTG FRS3 GIMAP1 ELAPOR2 FAM120A TRIM10 LMTK1 HMGCR INPP5D AGMO VCPKMT ERAL1 PIGP C5orf58 RWDD3 HMOX2 TUBB SKAP2 SIDT2 ALG8 CD38 DDX59 MUC20 ETFB C5 ELOVL5 ATP5MJ AHCTF1 CD14 ITGB7 AAGAB EFCAB5 USP48 RFTN1 AEBP1 KL MMP25 CNKSR3 ZNF33B ZNF26 PKN3 SMPDL3A PPP2CB ERO1A ZNF227 CD83 TMA7B TRIM16 CEBPA EXOSC1 COPA EML6 LAT2 FAM174C CWF19L1 LINGO4 MX1 STT3B CUL7 DEPTOR ZCCHC17 NUDT1 PHLDB3 OSBP2 FARP2 IL11RA RNF5 PPIP5K2 LGALS8 R3HCC1 XRRA1 ZRANB3 NFIB CERS2 SAP18 PIP4K2C ZNF43 NEIL2 LTA4H SEMA6C IRF3 ADGRF3 ELAC1 TPSAB1 ORAI2 RCBTB2 BIRC7 INTS4 HPD ZCCHC7 C4orf33 LPAR2 FRY ANKRD36B TSPAN14 UBQLNL ESR2 ANGEL1 APEX1 GLI3 PLIN1 STK39 B4GALNT4 TANGO6 RFFL TRARG1 ATF1 ORC5 SNAPIN SRR MBOAT1 GNA13 ALS2 RALB COMMD7 IL2RB ING1 PCED1A EPHX2 BASP1 STXBP5 SLC61A1 KLC3 ZNF91 REV1 PHRF1 PDCD5 POLG CERK SCAMP2 SPRYD4 SEPTIN2 IPO13 NTN5 PRRT1 GRWD1 TBC1D2B NAE1 SERPINB9 RNASE6 XPC PEAK1 CDH1 TM6SF1 ELOF1 CFAP70 TMEM14B RHOC LRRC56 MYL12A KDM4B TRMO EML4 MYT1L MUTYH DSP NFKBIL1 CKM SIRT1 ZNF585B WWC1 SCAF8 CSE1L XPO4 GAB2 HACD4 SLC45A3 COMTD1 WDR24 ALPK2 NUDT14 ZNF513 PIK3CG FERRY3 HDDC2 UAP1L1 C2 HMGN4 MARCHF8 TMEM42 FBLN5 IGHMBP2 ARID5A CNOT12 MAPK14 ARFGEF2 RAB3IL1 CREBRF EXOSC10 PIAS4 MYLK4 CFAP44 ZNF654 NOMO3 CHP1 BCAR1 MAU2 LMBR1 NNT F2RL3 CCDC77 PPP4R1 S100A13 LPIN2 IRAK2 DAG1 ANKRD65 MYBPC3 GNAZ SLC22A31 ITPKA UCP2 PPIG RUFY3 CYLD WHRN ZNF197 ZSCAN26 MYOM1 DHX58 CALCOCO1 CCDC92 DNAJA3 SAYSD1 ZC3H3 TP53INP1 BECN1 PTK7 TTC27 PRTN3 USP36 U2AF1L4 EHMT2 AKR1C1 IFNGR2 CCDC152 KXD1 ZNF28 TESC NCKAP1L MARCHF2 FERMT3 TP53I3 SLC35A5 CRYBG1 GPR20 ZNF773 YES1 TYMS PER3 PNMA8A CYTH1 DAPK2 CARF GLRX OXTR PLTP ALDH1B1 RAD21 JOSD2 KRTCAP2 CSNK2B PLAGL2 KCNE3 KLF2 ASB13 FAM43A MAP3K7CL CORIN MROH6 DNAH2 PDGFD ZNF708 ZFAND3 CPVL MAF1 KCNK17 TESMIN YIF1A TMEM259 KDM5A RIN2 BEST4 CLDN7 TRIB2 SELENOO CDC26 GPR141 NUP205 MBNL1 TRDMT1 MINK1 LYRM7 HNRNPH3 ASCC3 CLDN10 CCDC137 RGS10 VCP INO80C ADGRB1 FNTB MFSD6 NMRAL1 HAUS4 TMX4 PCDH8 TSPOAP1 TC2N KYAT1 RNASEH2B ANKLE2 PGF BHLHE40 ITGB1 AK2 TFCP2 SF3B3 DPYD GPANK1 PLAGL1 PML ADAMTS10 HEXD CNOT6 STAT5A APBB3 FOXQ1 NAPA ZC3H18 DKK3 PSMA2 BRPF3 RABGGTB C19orf12 ERLEC1 ERBB3 ZNF605 CMTM7 LRMDA TRPV4 CHI3L1 UBAP2L ASF1A SEMG1 FAM177B POLR3H PEX11A LAMP3 RAMP3 ANKRD26 SERPINC1 MCM4 TEX101 TAF13 PABPC1L NPTX2 PARK7 GALNT9 ACTR1A ERCC5 CD300E SLC25A28 CDRT4 GIMAP2 WWP2 GALNT14 MLKL RPS6KB2 MAPK3 ERP27 CA2 DMPK HBG1 LRIG2 SPAG9 KRT73 MALT1 ATP5MC1 SNX1 FANK1 ADIPOR1 INSL3 ANKRD33B NELFE GCNT1 BTBD3 NUP54 ABHD15 ZNF500 ATXN3 NUDT9 ZNF775 GCC1 KLHL42 TMEM88 FAM174A DUS4L DRAM2 TCF19 NUP160 IVNS1ABP PITPNA LY9 PECR ELMO3 LSM4 HOXA5 F11R SLC25A46 NOC4L DTD2 ZNF875 TNFRSF18 DOCK9 KLHDC3 BTN3A2 BICRA NFATC3 CSAD DYNC1LI1 GMIP XRCC1 ACAP1 CFDP1 BRI3 KCNH8 PCK2 LSMEM1 RAB25 PRKRIP1 C1QTNF4 TIGD1 TBCK ELAC2 USF1 SAMD8 KMT5A NIPAL3 PIDD1 GTF2E2 MRPL21 KLHL36 NFE2L1 PPP2R3C NUAK2 PRR14 EP300 RGS6 SFXN4 BRK1 CMTR2 CYB5R2 TRABD2A POGK TIGD2 TRIOBP TEK CCDC88B ANO9 CD33 LST1 STX1A CMTM5 ODF2 IQCN SERP2 XPNPEP1 HLA-DQB1 ASGR2 GABRR2 RASA4 HROB CDKN1C ALOX15B PKD2L1 ZNF223 SHISA4 ERVK3-1 NOXA1 PTGFR RWDD2B DEPDC7 OPN1SW SENP3 PRPF40A RBBP8 GABPB2 CCDC24 TAF1A PADI4 LPAR5 TMOD1 TBC1D12 USP38 ULK3 HS2ST1 ANTKMT GLB1L OSBPL5 CYP26B1 GLO1 NCOA7 RPS9 AKAP7 DAD1 SCRIB ZNF585A BLOC1S2 B3GALNT1 COX11 SPATA33 TMPRSS3 DSTN MIEN1 A4GALT ZNF350 TNFRSF10A CYBA FDPS ACER3 RUNX3 TINCR GIN1 PARP2 CORO7 SIRPB2 WRAP73 PNO1 RHOU RNF13 PGAM1 ARMC2 LRGUK DNAJC21 ZKSCAN7 SF3B1 AANAT SLC20A2 TFR2 CHCHD7 NELL2 RRBP1 GRIN3A SERPINE1 CENPW ORMDL1 FKRP HSD17B12 FSTL4 ZNF224 NDUFA13 LCA5L VMAC ZNF721 KCNN4 SLC23A3 CHD7 MT2A NAV1 RALGDS SIPA1 ANKDD1A MARCHF5 AP3M1 SLC66A2 ZNF792 URGCP CD81 PHF21A CLEC10A TERF2 LZTFL1 KCNJ12 ZNFX1 TMEM273 FAM20A B3GLCT BMPR1A SMIM30 DEAF1 NIT2 PWP1 ZDHHC6 HLA-A PRXL2C IER5 UTP15 AMFR SPATA6L C1orf50 RPA1 SPSB1 NEDD1 WAC TOP1MT NCR3LG1 SLITRK5 MST1 MAP4 MSRB2 MOGS SPAG7 BBX FCER1A SPRING1 LONP2 ABCA7 SPACA6 RPF2 PDLIM1 APOM IER3 N4BP2 GAA ABCC3 RELT RAE1 PMS1 DCUN1D1 VPS36 AIG1 DAAM2 PIGO ZNF772 FAM234A CPEB2 CACNA2D3 SLCO4C1 DSTYK CHORDC1 PLD6 HMGN1 NAXD SEC14L4 DBNDD1 C10orf105 EHHADH PEDS1 ALPL CCNL1 ELOVL4 TPM1 HIP1 RINL TBXAS1 APOBR EEF1AKMT1 ARRB2 ADAM8 CHAF1A EFCAB12 FAAH TLCD1 SLC12A4 JHY BRD2 CD274 GPX4 TAC4 PLOD1 HNMT KLRD1 EIF2A MAP2K4 USP8 MTRF1L CNTRL IRF1 HECA LRRC4 CIITA CPT1B SURF6 RYBP FRMD4A ABHD14B GIMAP7 ADHFE1 MFAP3 ANXA2R SCMH1 PDSS1 OLIG2 FLVCR1 DHRS4L2 ADAT1 TYMP VGLL4 BACH2 AGA ZNF831 SGTB MOK PCDH12 CD48 PSMG1 PIGM DNAJC5B RAB6B WNK2 APOL2 GMPR2 MED27 PHACTR1 ZBTB22 METRN RAD23B HERC4 BEND7 NT5DC4 CPLANE2 NIPSNAP3A RET TLR3 GLI4 PARL VILL NDUFA10 VASP NDC80 DDX51 SCFD2 PRORP MRPL14 EMID1 DYNLT1 FAM135A TMEM254 NFKBIE LGSN TMCC2 CLIC6 DDX1 NPIPB4 ST6GALNAC4 ST3GAL6 GAS6 SPPL3 SMAP2 RNF43 SOX12 ABHD5 PICK1 GLMP GSDMA BLVRA C12orf43 YWHAG SCGB3A1 ECHDC3 TIMMDC1 MN1 PTP4A3 DSC1 POLR2E CYB561 IRAG2 SAR1B GLRX5 GTF2H1 PHLDA2 CLEC18C NBPF3 ZMIZ2 CCT6B PAQR9 TCF7L1 SPEN TNFSF13 FMN1 EDC4 TTC28 LY75 CCDC74A SEC23B BDH2 EBPL TMEM123 ANKDD1B GFM2 JAML CRACR2B MADD NTSR1 RRP36 LBX2 SHLD3 ABCC2 ALCAM METTL25B BZW2 DARS1 TMED1 PRELID1 TRIM56 IFT57 PKD2 PCOLCE2 FAM153A TIPIN ZBTB35 OTUD3 MLH1 CEP104 FCF1 ADM2 CTSG YWHAZ NDUFA7 CPNE8 RAMP1 FBXO41 APP SLC22A17 DNAJC5 METTL26 ZNF713 QRICH2 LMF1 TRIM8 YME1L1 COL5A1 ZMYND8 CRAMP1 SUN1 RAB2B PAK1 HSD17B7 MTARC1 FBN2 UQCC2 PHAF1 SRD5A3 DENND2D ANAPC1 NSD3 OLIG1 POLM C3orf62 AKAP11 EIF2D DEXI TAFA2 PLEKHA3 DDX56 IPCEF1 DCAF5 SPINK8 PARD3B CNTLN PDE2A SMIM26 TMEM9 ITPA MATN2 CGGBP1 ELF3 ARHGAP12 DNAH6 HSP90AA1 TSFM KLHL29 CRYBG3 ECT2L SERPINB8 ARMH3 TRIM52 TM9SF2 YIF1B GDI2 FCN1 TRIM2 KRT7 RFC2 HRAS ABCA1 COL11A2 NUP50 DDAH2 MFHAS1 SLC30A7 ASB1 SDCBP2 PARP1 NR4A2 TRMT61B DHRS7B PTDSS2 GAB1 ZFYVE26 POLR1F TRPV5 YJEFN3 BCL6 ITPRIPL1 ASRGL1 EXTL2 ACLY PPP1R21 AP3D1 OSER1 CENPS RHOBTB1 DPYSL2 OSCP1 GCM1 LUZP1 CTSL SEC13 RTN4IP1 CTSB SOAT1 CFAP251 DBI GIT1 AK5 PRDM11 ABHD14A ARHGAP42 FAM171A1 ITPR1 CNKSR1 PAQR8 CD151 STK11 THEM6 EAF1 STEAP4 LIN37 PHF14 CYP4F2 PARD6G ATP7B ASXL2 ZNF184 PRSS16 TRIM3 FMNL2 GTPBP8 PCTP RFPL2 ATP5MC3 ITPR3 FFAR3 PIGL SGK1 CYP4B1 MICA ZNF165 HILPDA TGFBR2 PPP4C TRIM35 DUS2 INPP5B PHC2 DPEP2 UBALD2 RAB3D CISD1 HELZ PGM1 CCDC86 SMAD4 RPL32 FFAR2 TREML2 DHRS13 DMAC2L TAF1C UBE2O SH3PXD2B ADAP1 ASB8 VIRMA SPRN SIDT1 MAN1A1 PITRM1 REX1BD RNF167 NELFB TMEM183A NCKIPSD MCTP1 TRPC3 ZNF525 CHPF2 ZNF587 ADGRA2 DCP2 BRF1 MCM9 ZIK1 C12orf60 LOXL2 CDC123 SNRPD2 COG2 FSCN1 CKAP4 BNIP1 TYK2 FLOT1 ZNF737 SKP1 MCOLN2 ATF6B PRPF18 TTC32 STX16 RRP1B CLEC18A MEFV SLC35F3 DPEP3 R3HCC1L TMX1 PHLDA3 SESN1 SPDYE21 DMXL2 FAM24B ARHGAP1 TRABD BABAM1 TBC1D9B PCCB NKIRAS2 RALBP1 ZNF217 WDR4 THBS3 FIGNL1 C17orf75 METTL1 HSBP1L1 TMEM223 YIPF5 NPHP3 ELOVL1 ATP23 MACF1 UBE2Z MTRR FBXO21 ARL3 CD302 JADE2 AUP1 CD177 WWOX TSTD1 CLCN6 MINAR1 NPIPB3 LY6G5C SERPINB10 STRN3 LACTB2 DHDDS HTRA2 MUC4 ZKSCAN2 MAPK8IP1 CFL1 SAAL1 PLCB2 SNX5 PRICKLE1 SUOX RAI1 RNF220 DGAT2 ARRDC1 TANC2 RAP2B PTPN22 COX20 ALG3 USP14 PPIL3 C4B IK TOMM70 DRAM1 CDCA4 PTPN1 ASB3 PROS1 C17orf107 TAGLN2 VSIG10 CDH2 ENOSF1 TMED4 ETFDH UTS2 B4GALT4 ISG20L2 CHST15 HADHA MSRA PPP6R1 SHARPIN CD34 ZNF143 REV3L EXD2 PTPRC KHDRBS2 TSPAN16 MYO10 ANXA11 UTP4 TEDDM1 PAFAH2 RNF34 SLC49A3 FZD3 ZMPSTE24 PDK1 PSMG4 VAT1 AKAP10 GPR55 IRAK1BP1 CLHC1 ASXL1 TLR2 MARCHF10 FN1 DOK4 ENTPD5 C4orf50 CLEC3B BKGD EPHA4 CNR2 TCP11L1 HEATR3 TRADD SNW1 C5orf34 TREML4 WDR41 MPI UGT2B11 KDM1B USP13 PRKCA MYOF STARD10 SNRNP27 ZNF284 TMEM150A DNAJA2 DTNB CCDC124 LRATD2 MED19 TP53I13 SPACDR ZGRF1 ZDHHC11B SENP6 PI4K2A ARL6IP4 RPTOR GABBR1 NPC1 TM7SF3 NFXL1 CTBP1 GP5 VPS33B SFRP5 CCDC154 CENPV KRT2 PPM1L CD209 PDE6H CDK5R1 UBE2I KCNG2 ELF1 DHDH WDR18 VWF IFRD2 BAIAP3 TFG AP1S1 KLC4 TENM4 FBXL20 ABCD2 CAPN12 ZNHIT6 ERP29 JUP ARMH2 RPS18 TM4SF1 CLCN7 PLEK PIK3R1 GLB1L2 SSH2 C1QTNF6 WARS1 RRM1 MGST2 CCNE2 CENPK YRDC CYP27A1

Column: 12967_2025_7353_MOESM1_ESM.xlsx-TABLE_S3-Unnamed_1
Genes (358): PCDH1 PDIA5 CASP10 DTD1 BST1 CD58 ST8SIA1 EGF OPLAH ALDH1A1 NTF4 APOE NPPB DKK1 VAMP8 TSPAN7 PKLR TNFRSF11B LILRB1 ADAM15 ENO2 SCP2 MPIG6B TYRO3 PNLIPRP1 CLEC4M GYS1 LYZL2 IL2RG AKAP12 FGF23 ADGRD1 IFNGR2 CEACAM5 IL17F SULT2A1 LZTFL1 GFRAL CRACR2A MICALL2 FBN2 PYY DBI TIMP3 AMY2B INHBB MUC13 FASLG GAST NUDT5 IDI2 CILP PRELP CD74 ENG LCN15 TXNL1 TMEM132A PALM3 VCAM1 ATP6V1D CLEC1A INPP1 STAU1 BACC1 NPDC1 PKN3 DKK3 BPIFA2 ASPN TRIM40 TTN SBSN PTPRC PPIE SUGP1 TNFAIP8 ASRGL1 PAIP2B PROCR GP6 SRPX AHNAK2 ANKMY2 CD164L2 IGFBP1 IL6ST HMCN2 CNTN5 NT5C3A SORT1 SHISA5 PLA2G2A TNFSF10 MTHFSD CRYBB1 ST6GAL1 LRP1 DCTN1 CHCHD6 CHMP1A SERPINA5 AARSD1 WASF1 PVALB PDGFRB IDUA SEMA4C LPCAT2 C2 GIMAP7 CD163 FGF19 HDDC2 GALNT3 ROBO4 PAM TRAF3 BMP10 SMPDL3A SNX9 DDHD2 AMY2A TMEM25 MLN AREG DCUN1D1 IMPG1 EPHA4 TNFAIP2 SUSD5 VWC2 NHERF2 SNED1 TLR3 CD33 CKMT1A ADGRE1 RGS8 DUSP29 CEMIP2 ENPP6 CST5 NOTCH1 FAM3D ECE1 CTHRC1 GAL TBC1D17 PTX3 ORM1 ITGB2 PSG1 CA2 CFD ENTR1 CRLF1 BTC PHOSPHO1 SUSD4 ADAM12 SERPINC1 SPINK6 LTA4H KLK4 PTPRK LRPAP1 EXTL1 AHSP TPSD1 TNFRSF4 CHI3L1 PON3 AIDA F13B UMOD RNF5 USP47 SIAE LTB CRELD2 CBS ICA1 MCAM FGF21 PRTFDC1 DSG2 CACNB1 SDC1 CALB1 ASS1 NFATC3 NPHS1 RARRES1 GLO1 KHK APOA1 CDH15 CRISP3 GPR37 CPA4 CRISP2 PDZD2 SPINT3 KLK15 PTPRN2 GZMB CD38 CEACAM19 PPCDC TREML2 EPHB6 PI16 PVR UROD AMBP CD1C ATRN FKBP5 PAPPA VASN PLCB2 C2orf69 HLA-DRA BGN MEP1B VGF CD36 GM2A CASP8 PXDNL ECHDC3 GDF2 GSTP1 MUC16 SEZ6 RELT ZNRD2 S100G CCL24 ANGPTL7 CXCL3 HSPB1 CDSN NENF VWC2L CDNF QSOX1 PALM2AKAP2 BTN2A1 TP53INP1 GSTT2B MMP12 HIP1R RBM17 CD63 VWA1 RRM2 MAP4K5 CNTN2 VSIR DPP10 ISLR2 EFNA1 KRT18 OBP2B MMP8 ANXA11 NUBP1 WWP2 RBPMS CLEC6A KLK1 CRELD1 DPP4 C5 DPP7 C6orf58 NFATC1 MUC2 IL36R COL1A1 SERPINA11 ITIH3 CNTNAP4 GFER ATF2 CXCL9 ICAM5 SMOC2 CD84 EHD3 ACHE TFF1 ICOSLG EDDM3B BCL2 SFTPA2 FNTA SHMT1 SERPINB1 PRKAB1 LY9 CDH5 CXCL5 BMP4 GNLY ITGA2 GGT5 CD8A ACRBP CA6 ATXN3 FAM171B SERPINA7 GPNMB LEPR ALPI PGLYRP2 AKR7L FXYD5 ACTA2 TREH FN1 PSRC1 ABHD14B PER3 SCGN PLXNB3 AGER GRK5 DPEP1 MOG PNPT1 TRIM21 SIT1 ADAM9 LCN2 SEMA3G IL18BP LUZP2 L1CAM SHD ACADM PTPRS PI3 MORF4L2 SORBS1 RPE LRRN1 OXT GALNT10 SERPINA12 SPINK8 LBP SLITRK2 CSDE1 MEGF11
